Gene lists read by software from the paper's tables and supplementary files (Rummagene). Names were converted to human gene symbols, whatever the organism studied; row order is not kept.

Genes (6): BAG6 C6orf47 CLIC1 GPANK1 MSH5 PRB3
Column: MCO2-6-e70254-s001.docx-0-Group; MCO2-6-e70254-s001.docx-2-Group

Paper: PMC12214944
